Paper: PMC9546698
Gene lists read by software from the paper's tables and supplementary files (Rummagene). Names were converted to human gene symbols, whatever the organism studied; row order is not kept.

Column: OMCL2022-3322535.nxml--Genes
Genes (5): IL10, IL4, IL6, MT-CO2, IL1B
